Source: Rummagene, which extracts columns of genes from supplementary tables. Genes are given as human symbols even where the study used another organism, and not in the table's order.

Genes (118): C19orf38, ACSM5, ANKRD30B, ATP12A, BRF1, ASH2L, ALDH2, BTRC, ACER2, BRSK2, ABCC8, AGMAT, BCR, ARFGAP1, ADAM23, BRCA1, TIGAR, ABCA8, BAX, BCAS2, BTNL3, ATP10D, ANKRD27, AP1B1, ANKRD30A, ARHGEF1, ASTN1, APPL2, ATXN2, BCL2, ATAD2B, ACOT11, BRCA2, BRAF, AP3B1, BMPR1B, ARHGEF7, BBS9, APLP2, APAF1, ARAF, CADM2, ATM, ATP8B2, AK5, ADAMTS5, CACNA1D, C9orf43, AURKA, ANKRD13D, ATP10B, ADAMTS12, AXL, AHCTF1, FIRRM, ABL1, ADAMTS16, ATG9B, ACSL1, BLOC1S1, ANK2, ACSS3, CACNA1E, BCL2L11, BRWD3, AR, APMAP, ARHGAP35, ABCA10, ALDH1A3, ABCB7, ACE, BRD2, CACNA1A, AP1G2, ANO2, AKR1C1, ALX4, AGTPBP1, BAP1, ARFRP1, ANKRD28, ANKRD36B, ATP6V0A2, ACP3, AKT3, ALG5, AKT1, ABL2, ATXN7L2, APC, ABCF2, NOL4L, ADAMTS20, ACTL6B, BSG, ALK, AKR1B10, AMOT, ADD2, ADAMTSL1, LSMEM1, CATIP, ADAMTS19, CAMKK1, AURKB, ADAM33, BMAL1, ASXL2, AQP12A, ATP2C1, C1orf35, ATR, BCAS1, ARPC4-TTLL3, AKT2, SPOUT1, ARHGAP40
Column: Table1.docx-0-170-gene_coding_sequence

Genes (118): CDKN1A, ANO2, ARHGEF7, ALX4, BAX, ADAMTSL1, CCND2, BBS9, ACSS3, BCR, CACNA1E, AGMAT, ASXL2, ABCA10, ATP12A, CCND1, CAMKK1, ABCB7, BRD3, ARFGAP1, ADAMTS20, ATP10B, FIRRM, ARPC4-TTLL3, ANKRD36B, ACER2, CACNA1A, AP3B1, APPL2, BSG, CDK8, ARHGEF1, BRWD3, ACSM5, CCND3, ATXN2, ATP6V0A2, ACE, BRSK2, CACNA1D, ATXN7L2, CDH1, ARHGAP40, TIGAR, BMPR1B, ALDH2, ANKRD27, AKR1B10, AMOT, LSMEM1, ARFRP1, BRD4, C1orf35, APLP2, ARHGAP35, ANK2, C19orf38, ABCF2, CDKN2A, AK5, CADM2, BTNL3, ASTN1, BLOC1S1, BCL2L11, ACSL1, ATG9B, CD274, BCAS2, ATP10D, BCAS1, ADAMTS12, ADAM33, C1QA, ANKRD28, SPOUT1, AP1G2, ANKRD30B, C9orf43, APAF1, AQP12A, C1S, BTRC, NOL4L, BTK, CDKN1B, AP1B1, BMAL1, CATIP, AHCTF1, ALDH1A3, ABCC8, ANKRD13D, ACOT11, ADAM23, CDK13, ACP3, ALG5, ATP2C1, CCNE1, EMSY, ABCA8, ATP8B2, AKR1C1, ADAMTS19, BRF1, ADAMTS16, ATAD2B, AGTPBP1, ANKRD30A, APMAP, ASH2L, CBL, CDK4, ADD2, ADAMTS5, ACTL6B, CDK6
Column: Table1.docx-0-170-gene_coding_sequence_1

Genes (119): DHX9, COL5A2, CRYBG3, CHD6, DKC1, CPSF3, COASY, CDK11A, COL5A3, CCND1, CPSF6, CD300LF, CLINT1, DHDDS, DDX3X, DEPDC4, CDK13, COL6A5, CISD3, COL6A6, CASP8AP2, CNTN1, BRD3, CNOT4, EMSY, CDK4, CARS1, CNTN4, CDH1, COL5A1, CDK8, COL19A1, CTSF, CECR2, COL1A1, CNOT3, GOLM2, CDS1, CASQ2, CNTNAP3B, DDB1, CELA2B, DCST1, COL4A5, C1S, CSNK1E, CLEC16A, COL16A1, COL9A1, DGKK, CDKN2A, CLCN7, CDH24, CCT3, CYTH4, CRTAP, CHD4, CD9, CDH26, CDK19, CD5L, CDK14, CDK12, CBL, CEACAM20, CYP4A11, COL4A6, DIAPH1, CCDC159, COL14A1, CYP2A13, C1QA, DLST, CHD3, CNGB3, COL25A1, CDK18, KASH5, CTCF, CATSPER2, BRD4, CSPP1, CTIF, COPG1, CCNE1, CASP8, CD1E, CCT6B, CRTAM, CHI3L1, CGN, CDKN1A, DMD, CNTN5, CDK6, DDX24, DHCR24, CBX4, CDH18, COPA, CDKN1B, CSMD1, BTK, CPA1, CSMD3, DCLK2, CNTNAP5, CCDC17, CARS2, CYP3A4, CCND3, CD99, CD274, CBFB, CSN3, CTNNA2, CCND2, CAPRIN1, CNKSR2
Column: Table1.docx-0-170-gene_coding_sequence_2

Genes (119): CSMD1, KASH5, CDH18, CD300LF, DDX24, ERG, DHDDS, DDB1, CNOT3, CTCF, CNOT4, CNTN1, CNTN5, ESR1, CLINT1, EZH2, CYTH4, ERBB4, COL5A1, ERBB3, COL6A6, CPSF6, DMD, CCT3, CASP8, CDK14, CARS1, CASP8AP2, CSMD3, CHD4, CNKSR2, CDH24, CDK11A, DHCR24, DLST, CTNNB1, CHD3, CHEK2, CTIF, CRKL, COL1A1, CHD6, CRYBG3, CDKN2B, CARS2, COL5A2, CPA1, DKC1, COL4A6, CPSF3, CYP4A11, COASY, COL4A5, CDK18, COL25A1, CATSPER2, CSF1R, CLCN7, CRTAM, COL16A1, EPHA3, CLEC16A, CNTNAP5, EPHA2, DIAPH1, CSPP1, CGN, CELA2B, CECR2, CHI3L1, DCST1, CCDC159, CRTAP, ERCC1, CDH26, CSN3, CEACAM20, CD9, CBX4, COL9A1, CDK19, CNGB3, CDS1, CTSF, CD99, CYP3A4, CD1E, EPHA5, DEPDC4, DDX3X, COPA, ERBB2, GOLM2, DNMT3A, CNTN4, EGFR, COL5A3, CYP2A13, CTNNA2, CCDC17, DDR1, DHX9, CASQ2, DDR2, CISD3, COL19A1, CSNK1E, DGKK, CD5L, COL6A5, CCT6B, CHEK1, DCLK2, CDK12, COPG1, COL14A1, CNTNAP3B, CAPRIN1, CBFB
Column: Table1.docx-0-170-gene_coding_sequence_3

Genes (118): ETNK2, DDR2, EPHA3, GALNT14, FLT3LG, CSF1R, EXOC7, FNIP2, DMXL2, EPS8L3, DOT1L, FANCC, FUNDC1, CDKN2B, FAM86B1, DNTTIP1, DUOX1, EXTL3, GAB3, MICU3, EPHA5, FAM177B, DPP10, EGFR, FBN2, FAM13C, EXOC4, ERG, EIF3I, FAM114A2, FOLH1, CRKL, FRMPD4, EDN1, ERBB3, GABRD, DOCK3, EXOC6, FOXJ2, FMNL3, DRGX, DNAJC9, FSD2, FAM131B, DOCK11, FRG2B, EPHB1, BRINP3, EFNA5, DMXL1, DYSF, FSHR, DNAH5, GLB1L3, CHEK1, ELL3, FDCSP, FAM3A, FAM135B, FRG1, ECHDC1, FATE1, DNAH9, EFCAB7, DZANK1, FLOT2, COL26A1, FRMPD2, FUBP1, EIF2B5, EIF3E, FAN1, AGO2, ENTPD6, DNAJC11, FAH, F8, CYRIA, CTNNB1, GAD2, DDR1, CYRIB, GKN2, GALNT13, EPHA2, ELAVL3, CHEK2, ETV6, DNMT3A, ESR1, ENPP2, EIF4H, FLNC, FASTK, FRMD4A, F9, GINS4, GFRAL, EFCAB6, EEF1A1, GIGYF1, EPB41L2, EIF4ENIF1, ERBB4, ERBB2, DPP4, DNAH10, ERCC1, EPB41L4B, EZH2, FMN2, EXOC5, EIF1AX, ESD, EYA4, FNDC4, EFCAB5, GIPR
Column: Table1.docx-0-170-gene_coding_sequence_4

Genes (118): EEF1A1, FUNDC1, EIF1AX, GNAQ, FRMD4A, GLB1L3, FCGR3A, EIF4H, FASTK, FUBP1, FRG2B, EXOC5, DOCK11, FAN1, DPP4, DNTTIP1, BRINP3, EDN1, ETV6, DNAJC11, FGFR1, FATE1, FAM177B, EPS8L3, DOT1L, ENPP2, F9, FLCN, FMN2, EYA4, FLT3, AGO2, FLT4, EPHB1, EXOC6, FAM86B1, FAM3A, GINS4, FNDC4, DYSF, EFNA5, GALNT14, FOXL2, EXOC4, GAB3, GAD2, DNAJC9, FGFR3, EXOC7, FNIP2, EFCAB7, GATA3, GNA11, EPB41L4B, GKN2, DOCK3, FAM13C, DMXL1, FANCC, FAH, GFRAL, FRG1, ECHDC1, EIF4ENIF1, FBN2, FAM114A2, FCGR2B, COL26A1, FAM135B, CYRIA, FOXJ2, FRMPD2, FOXA1, DNAH9, GAB2, MICU3, EIF2B5, FLOT2, DRGX, DUOX1, GALNT13, EXTL3, ELL3, DNAH5, ETNK2, FLT1, FRMPD4, FDCSP, FSD2, FCGR2A, FBXW7, GIPR, GNAS, EPB41L2, DPP10, FLT3LG, FGFR2, CYRIB, DMXL2, ESD, GABRD, FAM131B, FOLH1, ENTPD6, FGFR4, FMNL3, FLNC, EFCAB5, GIGYF1, EFCAB6, EIF3E, F8, EIF3I, FSHR, FAT1, ELAVL3, DZANK1, DNAH10
Column: Table1.docx-0-170-gene_coding_sequence_5

Genes (120): TMEM94, HECW2, IKBKE, FCGR2A, KCNQ2, HSPA12B, CRACDL, H3C2, FLT1, KIF1B, GRIK2, LILRB3, FCGR3A, ADGRG5, GLYR1, ITGA8, ITIH1, RUBCN, KCNH6, GNA11, KIF5B, KRT9, GOLGA4, FLT4, FAT1, HAUS5, KRTAP5-5, KMT2C, KIF26B, HLA-DRB5, KLK1, GUCY2C, FOXL2, HDAC6, HCN1, IL11RA, ELP1, HECTD4, ITFG2, FGFR4, LARP1, LCT, KDM6A, GRIA3, KIF13A, HNF4A, GPS2, KIAA0319, KMT2B, FGFR3, GATA3, KIFC1, ADGRA3, HID1, HAP1, INHBA, KIR2DL3, HPS3, HPS4, ADGRD1, LARGE2, DRC11, KEAP1, LCTL, GMDS, GNAS, GNAQ, FLT3, L3MBTL1, KLHL1, IFT172, HSPD1, HAAO, ITLN2, LIPN, GPAT2, FOXA1, IL27RA, HLA-DRB1, IL1RAPL1, CEMIP, FGFR1, HECW1, LETM1, KCNAB2, HMCN1, KIAA1191, LGALS13, IGSF9, IBSP, ITM2A, LILRB4, KRT2, INPP5J, ITGA9, KDM4A, TMEM131L, IL13RA2, IMPG1, HAUS6, ITPKB, KIR3DL3, KTN1, HYDIN, MROH2B, ADGRD2, FLCN, FBXW7, GAB2, GNPTAB, FCGR2B, KLHL14, LCN10, FGFR2, ARHGAP45, KIFAP3, GUCY1A1, HOMER2, ITPR1, GPATCH2
Column: Table1.docx-0-170-gene_coding_sequence_6

Genes (120): MYL5, NFE2L2, LRP2, FOXA1, MAPKAPK3, MTM1, MEFV, METTL5, MAPRE3, MUC5B, MAEL, FGFR4, MYOM1, LRRC7, GNA11, MORC1, NAV3, LMBR1L, FLCN, NCF2, MED23, MBIP, GATA3, ADGRL3, NWD1, LUZP4, MDN1, GNAS, MTTP, FGFR3, NUP205, LUC7L2, MUS81, MLPH, NLRP4, FCGR2A, MID1, MCOLN2, NTM, MAST1, LRP1B, FGFR2, NOS2, FAT1, MSI1, NRXN2, MYB, MCF2L2, MRPL24, NBPF1, MAP2, CARMIL3, FOXL2, KMT2C, LRRC2, MAGI1, FLT1, FCGR2B, NCOR2, MYCBP2, MRPL1, NXF1, LRRFIP2, NOP2, MTR, FLT3, MAN2A1, LPCAT4, MDGA2, MYO3A, LRSAM1, MICALL1, NMI, MYH15, NT5C3B, NLRC3, LTBP1, MYH4, MGAM, FGFR1, NCKAP1, NACAD, MAP4K1, GNAQ, MYH2, LRRD1, MORN1, METTL14, NOS1, LMAN1L, NBPF10, NRXN1, MYL6, NUP210, LRBA, LRRC72, MYH9, NUDCD2, NLGN3, NELL1, NUTM1, MAP2K4, MYLK2, MRPS18B, MAP3K1, FCGR3A, MYH8, MIER2, MBTPS2, NARF, NCOR1, LRP4, MYBPC2, NEK5, MTA2, NAT10, FLT4, NIPBL, GAB2, FBXW7
Column: Table1.docx-0-170-gene_coding_sequence_7

Genes (120): LRSAM1, MBIP, MUC5B, ADGRL3, MDN1, HGF, IL7R, LRP4, NCKAP1, MAP3K1, NLGN3, NELL1, NRXN1, NIPBL, MYL6, MSI1, HDAC4, MICALL1, MYO3A, LPCAT4, NXF1, NBPF1, IDH2, METTL5, LRRC2, MYOM1, MDGA2, METTL14, MYB, NT5C3B, NOS1, NLRC3, MAPK3, MAP2, MAST1, NWD1, MORN1, MLPH, LRP2, LUZP4, NUP205, KIT, HDAC1, IDH1, MYLK2, LRBA, MYH8, NLRP4, NARF, MBTPS2, IRS2, NUDCD2, LRRC7, MID1, MGAM, MTTP, MYCBP2, MRPL24, LMBR1L, MAEL, NUTM1, NCF2, KRAS, KDR, JAK2, MED23, MCOLN2, MAN2A1, NAV3, LRRC72, MYH2, NUP210, LMAN1L, NCOR2, NEK5, MAP2K2, MYH15, LUC7L2, LTBP1, HRAS, NCOR1, MYH4, MAPRE3, MTR, NACAD, MCF2L2, NFE2L2, NMI, MEFV, JAK1, MAGI1, MAP2K1, CARMIL3, KMT2C, MYH9, IGF1R, MYBPC2, MIER2, INPP4B, NRXN2, LRRFIP2, MAPKAPK3, MORC1, LRP1B, MRPS18B, NTM, MRPL1, MTA2, NBPF10, NAT10, MAP2K4, LRRD1, MYL5, MAPK1, MAP4K1, MTM1, NOP2, MUS81, JAK3, NOS2
Column: Table1.docx-0-170-gene_coding_sequence_8

Genes (118): RAB1B, PAEP, PIP5K1C, HRAS, PLOD3, PPIL2, POLR2J, PPA1, POLR3B, PPEF1, PPP1R17, PTPRD, PCSK5, PSG5, HGF, PKHD1, MAP2K1, IGF1R, POTEG, OR6F1, PIWIL1, PDE2A, PTGS2, PI4KB, PHF20L1, OSBPL10, OR4C6, PDILT, PIP4K2C, PYHIN1, PRRX1, INPP4B, PLK2, OBP2B, P4HB, PKLR, OTOGL, PTBP3, QRICH2, OVCH1, PSMC6, OR5L2, PREX2, KIT, PACS2, POLDIP2, IDH1, PCLO, PSG2, PKD1L2, PPP4R4, PPDPF, PSIP1, OCA2, POM121L12, PCYT1A, PTPRM, PPFIBP2, PEX6, HDAC4, OR2T4, PDCD6, PRKAG3, PSTPIP1, PCK2, PABPC4, PRKX, PRKN, JAK1, PRKDC, PGAP1, JAK2, OTOA, RAC2, PDE1C, OR4A15, PDIA5, POLR3GL, MAPK3, PQBP1, PRKCD, RAB3GAP2, MAP2K2, PHYH, PREB, JAK3, PTPN13, PDE4DIP, PTPRA, POLRMT, PCNT, PLCZ1, PLCB4, PHACTR3, PRUNE1, PAGE1, KDR, OBP2A, MAPK1, PTGES3L-AARSD1, PDRG1, PRSS1, PRKACA, PCNX2, IDH2, HDAC1, PLEC, IRS2, RAB6A, HACD3, IL7R, PLXNA1, PSMC4, PTCD3, PARP4, PLAC8, KRAS, POLE
Column: Table1.docx-0-170-gene_coding_sequence_9

Genes (118): PRKDC, PQBP1, PRKACA, RAB6A, PSG5, OSBPL10, PDRG1, PSIP1, NF1, PDIA5, POLR3GL, MPL, PI4KB, PRKN, PCNX2, PRUNE1, PABPC4, MSH6, PHYH, OR6F1, PKLR, PTGES3L-AARSD1, PPP1R17, MS4A1, PTBP3, POM121L12, PPDPF, PLCZ1, OR4C6, PCSK5, PHACTR3, MSH3, POTEG, PIWIL1, NOTCH1, OR4A15, OR2T4, PKHD1, MED12, MYC, PACS2, PTPRM, PIP4K2C, MLH3, RAB3GAP2, POLR3B, PLAC8, MTOR, PLEC, PPIL2, OBP2A, PIP5K1C, MLH1, P4HB, PARP4, PDCD6, PTPRA, OCA2, PTPRD, MITF, PTGS2, PYHIN1, PCK2, MDM2, POLE, QRICH2, OVCH1, PCYT1A, PREB, PLOD3, PSMC4, NF2, PPA1, PDILT, POLDIP2, PCLO, MET, PRSS1, PRRX1, OTOA, PDE2A, PRKX, PSTPIP1, PPP4R4, PRKAG3, OBP2B, OR5L2, OTOGL, PSG2, PPFIBP2, POLRMT, PKD1L2, PPEF1, PLCB4, PTCD3, PLK2, MCL1, MDM4, NOTCH2, HACD3, PDE1C, PGAP1, PSMC6, RAB1B, PHF20L1, PEX6, PCNT, PREX2, PDE4DIP, MYD88, PAGE1, PTPN13, PLXNA1, RAC2, POLR2J, PRKCD, MSH2, PAEP
Column: Table1.docx-0-170-gene_coding_sequence_10

Genes (118): OR5L2, NRAS, PCNX2, NOTCH3, PYHIN1, PRKAG3, PIK3R1, PIK3CA, PSMC6, PKHD1, PDE1C, PAGE1, PPP4R4, OR6F1, PRRX1, RAB1B, PPP1R17, PRKACA, POTEG, PTPRM, PIP4K2C, PCSK5, PLEC, PLAC8, PI4KB, PSG2, PRSS1, POLDIP2, OBP2A, PSMB5, OTOGL, PRKAA1, PREX2, PLOD3, PTPRA, PDCD6, PTCD3, POM121L12, OSBPL10, PDE2A, PIK3R2, PIWIL1, PSMC4, PSIP1, PSG5, PCNT, PTPN13, PRKCD, OR4C6, POLRMT, OVCH1, PTBP3, PHF20L1, RAB6A, QRICH2, PSMB1, PABPC4, PACS2, PAEP, PGAP1, NTRK3, PTPRD, PHYH, PMS2, POLR2J, PDILT, PPIL2, PTGS2, PPFIBP2, PCK2, PEX6, PTCH1, PDRG1, PARP4, PALB2, PDIA5, PKD1L2, PLXNA1, POLR3GL, PTGES3L-AARSD1, PPEF1, PCLO, PDE4DIP, PDK1, PLCZ1, PLK2, PSTPIP1, PDGFRB, PQBP1, PIK3CB, OBP2B, PLCB4, PCYT1A, PTCH2, PRKX, NOTCH4, PREB, POLR3B, OR4A15, OCA2, POLE, PPDPF, PHACTR3, P4HB, PRKN, PDGFRA, NTRK1, RAB3GAP2, PIP5K1C, RAC2, PRKDC, PMS1, OTOA, OR2T4, PRUNE1, HACD3, PKLR, PPA1
Column: Table1.docx-0-170-gene_coding_sequence_11

Genes (117): SH3PXD2A, SLC30A5, PMS1, SH2D3A, PTCH2, SIDT2, COP1, SLC35B2, SLC45A1, SERPINA7, SPPL2A, SLC17A6, REG1B, PSMB5, SLC8A1, SH3BGR, RREB1, SAMD8, SPATA13, SGK1, SRRT, SCN7A, SLC4A4, PDK1, RPL36A, SLC13A3, SPINT1, SETD1B, ST18, PSMB1, SETD2, SHISA4, SNTG1, RARB, SF1, SCN3A, RAPGEF2, SPART, SLCO5A1, RPS6KA1, NOTCH4, SLC17A8, SMTN, SELP, SF3B6, RNF215, RPUSD4, SCN10A, NTRK1, RCC1, RUNDC3A, SDK2, PALB2, SGIP1, PTCH1, SPPL3, PRKAA1, SEC24B, SLC26A3, RPTOR, SAFB2, SLC43A1, SEMA6A, NOTCH3, SGPL1, RALBP1, SLC6A5, SIM1, SSH2, SLC35B4, RPS5, SAGE1, SPAG16, PIK3R2, NTRK3, PMS2, SLC25A30, RUNX1, SAG, PDGFRB, SSBP3, SLC5A1, SPRED1, RASEF, RYR3, SF3B1, RPL22, SGCZ, RBMX, SIK3, RBM6, RFX3, RERE, SEC14L4, SLC38A5, PIK3CA, SLC38A4, SCN9A, RELN, RRP7A, REC8, SPTA1, OBI1, SEH1L, PIK3R1, SLC4A10, RYR2, SF3B3, PIK3CB, SORCS3, SLC2A2, SIM2, PDGFRA, SLC25A1, ST6GALNAC1, SI, NRAS
Column: Table1.docx-0-170-gene_coding_sequence_12

Genes (117): RET, SGK1, RHOA, SRRT, RUNDC3A, SRC, SPRED1, SLC2A2, SPTA1, SELP, RHEB, PTEN, SIK3, SF3B1, SLC6A5, SPINT1, SSBP3, RPL36A, RYR3, SEC14L4, COP1, REC8, SLC30A5, SLC8A1, SLC35B4, RNF43, SIM2, SH2D3A, SEC24B, RREB1, SSH2, SPPL2A, STAT3, SF1, SCN7A, RUNX1, RBMX, SPAG16, SF3B3, SDK2, SORCS3, SLC25A1, SLC5A1, SLC4A4, SAFB2, SLC4A10, SEMA6A, SMTN, RRP7A, RBM6, RPS5, SIM1, SH3BGR, ROS1, SAGE1, SMO, SLC35B2, SLCO5A1, RFX3, RB1, SHISA4, SLC25A30, RAF1, RARB, SLC17A8, SF3B6, REG1B, SCN9A, SMARCB1, SH3PXD2A, RPS6KA1, SETD1B, RICTOR, SGCZ, OBI1, SI, STAT1, SLC43A1, SETD2, RCC1, SLC38A4, SLC45A1, ROCK1, SMARCA4, SERPINA7, SPART, SGIP1, SCN10A, SCN3A, SPATA13, PTPN11, SEH1L, SLC38A5, RYR2, RARA, SPPL3, RNF215, SAMD8, SLC17A6, SAG, SIDT2, RPS6KB1, ST6GALNAC1, RPTOR, RPUSD4, RELN, SGPL1, RAPGEF2, STK11, ST18, RPL22, SLC13A3, SLC26A3, RERE, RALBP1, SNTG1, RASEF
Column: Table1.docx-0-170-gene_coding_sequence_13

Genes (119): THSD7A, UGT8, SYCP2L, ROCK1, TBL1X, ROS1, TRIM51, TARBP1, TUBGCP5, TERT, TNS3, TUBGCP4, RET, THSD7B, TMEM87A, TYK2, RPS6KB1, TSPAN12, PTEN, TPMT, RARA, U2AF2, TMEM80, SMARCA4, TYRP1, UBASH3A, TAF1B, TMEM145, TNN, TMEM247, SUPT6H, RNF43, STAG2, TMEM120B, STAT3, TPTE, TCF20, TBC1D5, RICTOR, TIMP3, SYNJ2, TGM2, TRIM58, TEX35, SYNE1, RB1, PTPN11, ULK3, UMOD, SMO, STK11, TBX15, TMC2, THOC1, TBC1D1, TUBA3C, TBX22, TTN, U2AF1, TNR, SUPT5H, THEM5, TSR2, TSGA10, TTF2, TAF6, RHOA, TRIO, SMARCB1, TPH2, TCF4, TMTC4, TIMD4, TRPC5, STAT6, UBE2Q1, TRUB1, TP53BP1, SULT1A4, TMED8, TLL1, TRIM33, TJP3, RAF1, TESC, TGDS, SRC, STAT1, TBC1D3, TNFSF4, SLC38A12, TMX3, SYNE2, TRIML1, TNNT1, TRIP11, TBX3, TGM5, STAT4, UBE4B, TRMT112, TIMM44, TBC1D21, STK11IP, TBP, UCHL3, STK31, TMEM132D, RHEB, TEK, UCK2, THBS2, TSKS, STX3, TFDP1, TPCN1, TNFAIP6, TCP11, TLE1
Column: Table1.docx-0-170-gene_coding_sequence_14

Genes (109): UBE2Q1, TSR2, SLC38A12, TBX3, TARBP1, TRPC5, TOP1, VHL, TSKS, THOC1, TTN, TUBA3C, TJP3, SYK, TRIP11, TIMD4, TGDS, TRIO, THSD7A, SULT1A4, SYNE2, TSGA10, TPMT, TNN, TUBGCP5, THBS2, TRUB1, TRIM58, U2AF1, TMEM87A, TGM5, TFDP1, TRIML1, TNR, TEX35, TESC, TNNT1, TBP, TMTC4, TBC1D21, TAF6, TIMP3, SYNJ2, UCHL3, TBX22, UBASH3A, TMEM145, TMPRSS2, UGT8, U2AF2, THEM5, TRIM33, TRIM51, TSC2, TBC1D3, TMX3, TLL1, STAT6, SYCP2L, TTF2, UBE4B, TSPAN12, TPTE, TMEM80, STAG2, TLE1, TCF4, STAT4, TPH2, TNFAIP6, TCF20, UCK2, UMOD, STK31, TEK, TERT, TAF1B, TGM2, TBC1D5, TPCN1, TMEM120B, TNFSF4, VEGFA, TUBGCP4, TP53, SUPT5H, TMED8, STX3, TBC1D1, SYNE1, XPO1, TCP11, TBX15, TSC1, SUPT6H, ULK3, TYRP1, TYK2, TMEM247, TMC2, XRCC1, TBL1X, TP53BP1, TMEM132D, TRMT112, THSD7B, TNS3, STK11IP, TIMM44
Column: Table1.docx-0-170-gene_coding_sequence_15

Genes (61): TSC1, ZC3H7B, ZSWIM8, USP39, XPO4, ZDHHC11, ZNF711, TMPRSS2, XRCC1, VEZF1, WSCD2, TP53, ZNF512B, TSLIG1, ZMYM4, USP48, XPO5, ZNF804B, ZAP70, ZNF350, WWP2, USP34, VPS13A, WLS, WDR72, ZNF385A, WDR44, ZNF687, ZFC3H1, WAS, WASL, ZNF541, VILL, VAV1, USP12, USP45, WDR62, ZNF563, VEGFA, TSC2, ZNF614, VPS33B, ZNF705G, XPO1, ZFR, SYK, UNC13A, VHL, ZNF143, TOP1, CFAP44, UNC13D, VIT, XBP1, UNC5D, VSIG4, ZNF414, CFAP251, ZNF705B, ZC3H13, WDTC1
Column: Table1.docx-0-170-gene_coding_sequence_16

Paper: PMC12133529
